Source: Rummagene, which extracts columns of genes from supplementary tables. Genes are given as human symbols even where the study used another organism, and not in the table's order.

Genes (236): ADGRL3, PLCXD3, ATP6V1A, GJB3, CAB39, FNIP1, IGLON5, GABARAPL1, FLT1, GGTA1, ARMC3, PFKFB2, HS6ST2, MRPL4, TRIQK, AKR1A1, RPL14, SLC25A20, FIRRM, MRPS15, LEF1, CTNND2, ACSL4, SMARCD3, SHE, OPTN, XBP1, PPP2R5A, ITPRIPL2, TGM2, GRIA2, ARHGAP28, ANKRD28, KCNK16, PNKD, SLC19A1, ZNF146, SYS1, FES, YIF1B, SEMA4C, DLST, DUSP4, PDE1A, CHAMP1, NFIB, JUN, SLC15A3, ESYT1, LHX2, TACR3, EXD2, VPS4B, ZNF471, EPOP, TNFSF8, SEC22A, PBRM1, ALDH1L2, EIF2D, GRAMD1A, USP18, FBXO6, MYH8, KIAA0232, BKGD, PLS3, IFIT2, RNF166, USP48, SLF2, KHDRBS3, PEX26, HMGB2, ASCL2, PLA2G1B, DOLK, PPIF, FZD1, MTMR9, FRRS1L, CXXC5, RRAS2, ACVRL1, NRP1, ESR1, TTC33, RPL32, MIIP, TOX, DSC2, DRC1, HTRA2, CKS1B, MIX23, EAF1, ARC, SLC13A2, ELAVL4, C1QTNF12, PCYT1A, BRWD3, PLG, DPH5, CNN2, TXNDC16, PTGES2, GOLIM4, ENTPD1, SPTY2D1, PRR9, FTSJ1, ODC1, METTL8, TRIM33, WLS, ICOS, ARHGDIA, MS4A1, SRD5A2, NIBAN1, SLC25A38, TSPAN3, GNAT1, PDGFRL, ZNF655, NUSAP1, HMGA1, PCGF1, POLDIP3, FGD6, DDX60L, DNAJB13, CASP4, SLC38A2, PSMB3, SLC7A7, NPRL2, FAM13B, ALCAM, ARHGEF39, TOPBP1, INPP5F, PLEKHM3, TMF1, PSD4, RIOK1, TUBA8, CAVIN2, POP7, CDC42EP3, BEX1, TPI1, CRYZL1, MMGT1, CIT, STAMBPL1, LYG1, CEP97, SNRK, ZFPM2, TIGD2, TPM4, PTGDR, NRN1, ZSCAN29, ZBTB38, ID2, NPPB, NCKAP1, PDCD2, PKP4, PAM, MTX2, RAB8B, BLVRA, ATP6V1D, IRF5, CDK5R1, QPCT, MOXD1, IFITM3, ATP9A, CD63, NXPH2, NDUFAF4, RGL1, PPP1R10, RPS5, GP2, ACTG2, UBTD1, NUPR1, SELPLG, AQR, ZNF281, MPI, TRMT1L, PHB1, CASQ1, TNRC18, MAP2K6, F8A1, TCF20, RNASEH2A, CASR, CCDC70, C1QTNF1, CWC22, IL33R, MARVELD1, FAM174B, FILIP1L, ASCC1, NR2F1, LITAF, GPATCH2, UNC119, PRKD1, NFKBIA, CSAD, CHUK, NAXE, PLXNB3, CFAP418, B4GALT4, KIT, MXI1, BCL2L11, NEDD9, GLA, PRKRA, YBX3, HLA-DRB1, TMEM63A, IL6R
Column: 41467_2021_22975_MOESM7_ESM.xlsx-4_Genesets_used-Unnamed_197
Caption: the core eTreg cell genes, including BATF, CCND2, CCR8, TNFRSF18, and VDR, (Supplementary Data **4**)  Supplementary Data 4

Genes (233): S1PR1, TACR1, TNN, LARP4, NAF1, VRK1, ARHGAP18, FERMT3, MMP1, TCIRG1, PSMB10, PPP2R1A, HBZ, ITK, APOBEC3F, IKBKB, POU2F1, TGDS, ACTN1, POLH, ATN1, RFESD, XDH, INPP4A, PRKAG3, SRSF10, EIF1AX, P2RX1, CTLA4, CAPSL, PNPLA8, CCDC6, CRELD2, ADCY9, DUSP2, PI4KB, PIP4K2B, LPXN, PDK1, IER5L, SYNGR2, FUBP3, POLR3E, SLC22A5, LYZ, COPZ2, PLEKHH3, ECHDC2, CALR, RAB10, NBPF1, DPYSL5, PLCD1, CPA4, GFM2, PHB1, KCNMB4, PSMD12, DNAJC2, BTBD6, TOX2, CKB, COL6A1, MAPRE2, MCOLN2, MYLIP, NCF4, DPAGT1, PTRH2, TNFRSF1B, API5, KRT2, PM20D1, SPSB3, DUSP16, TNNT1, PDCD5, CHRDL1, SDC1, CCL13, GRIN2D, AMBP, PLEKHM1, LMF1, NUDT3, SAMD7, NID1, SRY, NOTCH1, HOXD9, PPM1K, IGFBP7, ABR, CDH1, EPCAM, SLC6A18, DPYSL2, VKORC1, ESPL1, MICALL1, P2RX6, MYBL2, CD4, CH25H, SH3BGRL3, EEIG1, PTPN1, ORAI3, KRT76, SOHLH1, COTL1, GALNT3, INSIG1, ASXL1, TSPAN33, GPRC5C, G3BP2, EIF2S3, RAI14, COG1, LYRM2, NUSAP1, CELSR2, SNAPC2, CENPI, HOXD1, SPTB, RTN4RL1, ASTL, PANX2, GPER1, NUAK1, HJURP, SUB1, GATA3, TMEM38B, ADAMTSL3, MFSD2A, XPO1, COG6, PDE5A, CDC37L1, FCRL3, RBX1, POLR3F, SLC46A1, BPGM, FAP, DTNBP1, B3GNT5, IGFBP4, ST13, FZD2, WDR83OS, CNPY4, FAM193B, GPX7, SMARCA5, PRDM1, GZMB, IFT57, RFC2, MPC2, CCNG1, HS3ST3B1, ADH1C, ARAP1, DNAAF5, RAB25, PAFAH1B3, TRMT112, SP1, ITGA7, AK7, USP39, GPA33, OGDH, LAG3, SNRK, S100A10, LHX6, PBLD, CIB2, BHLHE40, TBC1D30, NDFIP1, KANK2, DAPP1, RNASEH2A, PSMD11, IGFBP3, ATP6V1H, TRIM21, HMGCS2, RYR3, INHBE, MSRA, DFFA, TYW5, SMYD3, XPO4, UMAD1, GBF1, GABBR1, JAK2, LARS1, BRS3, NAA38, SRSF2, RNF4, RNPEP, SNAI2, RASD1, CSTF2, ENO3, G3BP1, KRCC1, DOLPP1, CD83, TP53, PTK7, PRPF39, PSMA6, ZNF483, EPB41L1, GFI1, POLR3D, SLC35B2, RAB35, PPIB, CACNA1G, IRF9, ZNF831
Column: 41467_2021_22975_MOESM7_ESM.xlsx-4_Genesets_used-Unnamed_198
Caption: the core eTreg cell genes, including BATF, CCND2, CCR8, TNFRSF18, and VDR, (Supplementary Data **4**)  Supplementary Data 4

Genes (226): SCIN, DDAH2, B3GALNT1, NSD2, TBCD, RIN3, ATG3, PPP4R1, BCLAF3, TP53BP2, GMCL1, HSD11B1, PROM1, EHF, ZBTB5, RAPGEF6, REX1BD, NCKAP1, PSMD8, PARP12, SYNE1, LTF, P4HA1, PAQR4, ATP2B1, PRDX6, SUB1, KCNE5, DCAF11, GIMAP8, CCT2, RUBCN, SCAF8, RNASE4, MCM2, JAGN1, PTGFRN, SPATS2, PRKCQ, CCS, TGIF2, UCK2, FUT9, TRIB3, SLC25A4, PQBP1, ANXA7, SCN10A, INVS, GBP4, SLC39A8, ATP8A2, MGAT4A, NFIC, RBM38, FBXO41, TFPI, ITGB4, RIOK3, SRPRB, CHST15, UBLCP1, TXNL4B, LARP4, COG3, NCAM1, G3BP2, AASDH, OTULINL, ITGB3, PLCB2, KCNE2, CD209, CD2AP, MAP1S, NRG1, MRPS33, CDC42SE1, RB1, MRPS12, DRAM2, FAM174B, VCP, SLC26A2, TGFBR3, BEX4, CDK6, GNB4, MTMR12, USO1, PCMTD2, ERO1B, FRY, NR0B2, TBC1D31, SEMA7A, PTTG1, RPRD1A, ABI2, SLC18A2, PDE8A, SPCS3, MEIS3, TSR1, TSGA10, TOR3A, MFSD2A, MAP3K3, BID, NOL4, EHD4, PMAIP1, TM9SF4, MXD4, ARF1, KIF1B, CD47, PHLDA3, PPP3R2, KHSRP, KPNB1, PITX1, RMC1, ASB9, ALDH9A1, SAMD10, IL1R2, RDH16, MITF, ALCAM, FAM156A, CCPG1, NT5E, GINS1, HEYL, SNRPF, RHOH, FGF13, MCM4, OTOP3, MIB1, ASPNAT, VSIG2, PRKAR1A, SDHD, CDK16, MRFAP1L1, SMC6, EPHB3, PTPN3, PCGF6, KDM6A, ST3GAL1, VAMP8, RAB17, ATP5MK, ZNF334, MYL6, POLR2F, LRRCC1, KCNK13, ZNF148, SPANXN4, ALG5, BZW2, KCMF1, GCH1, PLEKHS1, CBX5, CD163, FASTK, NUDT2, DPP4, NPM3, REXO2, MLKL, BCKDHA, TCEAL8, TTC19, SPNS3, IDH1, CLDN2, SIGLEC7, PGM2L1, DCAF13, SNX10, SLC9B2, TNRC18, DNAJC3, GABPB1, AURKAIP1, GTF2F1, PARG, MRPL36, ABCB9, LONP2, L3MBTL3, IKBKB, AIMP1, ELOVL6, CRBN, SLC35B3, OSMR, CSTB, LRIG1, P2RY13, CCR6, GPR3, TSSK1B, SRSF11, HELZ2, MTCH2, TLK2, EVI2B, RIPK1, EIF4G1, PPM1K, YTHDC1, CIAO1, INSIG1, SLC30A4, PKIG, AHI1, RAMP1, PHLPP2, ANAPC11
Column: 41467_2021_22975_MOESM7_ESM.xlsx-4_Genesets_used-Unnamed_199
Caption: the core eTreg cell genes, including BATF, CCND2, CCR8, TNFRSF18, and VDR, (Supplementary Data **4**)  Supplementary Data 4

Genes (205): PLK2, SEC16B, GABPB1, RASSF2, SNAPC5, CREBRF, UBIAD1, TGFBR1, MFSD8, KRT33A, HS2ST1, BEND5, PCYT1A, PPP2CA, FBXL4, H2BC12, TDRD7, TMEM187, LPP, PBX2, SPTY2D1, DSTN, SCRN3, H2BC5, SUMO3, TSPYL4, ARV1, HMGA1, TCIRG1, GANAB, MRPS6, ERCC4, ESRP1, INO80B, CYFIP1, FBXW12, SUCLG1, PARD6G, MRC2, RPS6KA5, INPP4A, PLXDC2, NT5C, SHE, ANP32E, IRX2, CNOT1, SP7, TRIB1, KIF22, SMARCD1, SCIN, EGR2, CSTPP1, MIS18BP1, TMOD2, SMCO1, TRPC1, CLEC7A, FAM50A, CELF3, NUP153, ARL13B, SLC30A7, C3orf38, LPCAT3, CHD7, ALPL, RPS3, RIBC1, CD96, MON2, PRIMPOL, DLGAP5, PRPSAP1, TTYH3, RNF14, MAZ, AAAS, ADGRE5, USP34, IMPG1, EXTL1, ITPR2, UTRN, EVI2A, PTGES, DCAF1, MYCBP2, ENTPD5, NRGN, SACK1E, ATP6AP2, PDIA6, TM4SF5, NIT2, GPR180, TNFSF14, HSPB9, PSMC3, CRISPLD1, GLB1, AHSA1, SERPING1, PRPF31, TNFRSF4, POU5F2, FES, TMEM170B, NT5DC1, TPRKB, PSMD14, CALCRL, GSTT2, ICOS, PARP8, GBP4, KLHDC10, SIDT1, KCTD12, MYC, ATF3, PTGER2, CD2, CHIC1, DUSP1, SKA2, TGIF1, HMGN5, PHF21A, RESF1, ZNFX1, RERE, TIA1, ALKBH6, FBXO17, DEF6, MAGEB3, CHST15, SLC25A15, FKTN, CNPY2, NUFIP1, CCNL2, PRDX2, PTGR3, HCAR2, CWC25, NADK, MIF4GD, SCAI, TENT5A, RBPJL, EMP2, TMEM135, GSN, GSR, ZZEF1, CYP2U1, CCDC34, CLASRP, SHCBP1L, PMCH, PRMT8, PLAT, ITGB7, MAPKAPK2, ITGB8, NUCKS1, FZD2, DNA2, PCDHGA8, POLR2H, CHD4, ADCY6, DENND1C, TEF, MTMR11, SLAMF1, SPOCK2, SLC7A7, DNAJC9, VTN, HLA-DMA, RNF157, LIN7A, RNF19A, ATXN7L3B, MXRA8, GAS2L1, RALA, LPAR6, RAMP3, KBTBD13, COL25A1, PNPLA1, TUBB, UBXN4, LAMP3, KCNAB3, MPP1, TENT5C, IPCEF1, TRIM45, EXOSC7
Column: 41467_2021_22975_MOESM7_ESM.xlsx-4_Genesets_used-Unnamed_200
Caption: the core eTreg cell genes, including BATF, CCND2, CCR8, TNFRSF18, and VDR, (Supplementary Data **4**)  Supplementary Data 4

Genes (163): NFKB2, AHCY, CPE, UXT, OAS3, L1CAM, TAAR1, PDCD1, NMT1, GART, TMEM237, CCSER2, RNPC3, GBE1, GRK2, MYB, CSTA, FOXF1, PARK7, RSU1, CNKSR3, CDK5R1, BCL2L13, GRN, REV3L, NXPE3, RUVBL2, MECP2, TMEM100, CAMK2N1, TMPO, FIGN, TPPP, KCNK5, GPR137B, YAE1, LONP2, PAPOLA, HBB, ZMYM2, RCL1, ABCB8, RAB40C, PAK1, ARIH1, RAB20, MFGE8, RTL6, RBM22, PTK2, PARD6G, ENPP4, PDCD6, PRR5L, LEF1, KIF3A, ATE1, ABCD3, PPP2R3A, RAB27A, DIPK1A, E2F1, COCH, PDK1, HCST, APH1B, CBL, RBM17, POLE2, TAP2, TRPC1, HLA-DMA, SLC39A6, RPS6KB2, RAD1, CDK18, CDH2, GM2A, AQR, DCTN3, PARP14, ILK, SPIRE1, TMEM127, CPQ, CRYL1, TOM1L2, SH3BGRL2, CEMIP2, RAB8B, PTGDR2, ARL14EP, ARHGEF4, RFX5, INHBC, SNX12, ASXL1, BCO2, RNF24, RBBP8, ABLIM1, BID, MAP2K3, MAX, TRPS1, NAXE, MBD4, KIF22, GCNT1, AAR2, NOL10, FAM229B, DHDH, TUBA1C, SUPT20H, PPIP5K1, NCALD, ICE2, DTD2, ARMCX1, PSEN1, PLPP1, BCAP29, LPAR5, MATK, BRK1, ZC3H6, DES, IGSF9, MAP2K4, CERS6, KRT80, KERA, CTNND1, TMEM51, JARID2, SLC35C1, SLC16A1, FGG, GPR18, UNC45A, CDCP1, STX11, LOXL3, PCDH15, MLST8, PTTG1, PARP16, TTI1, CLK4, BLTP3B, NKRF, KLF2, LCMT2, SFSWAP, NEK6, TMEM176B, DCUN1D5, ADCK2, RAD9A, UBE2J2, STX8, PURA
Column: 41467_2021_22975_MOESM7_ESM.xlsx-4_Genesets_used-Unnamed_201
Caption: the core eTreg cell genes, including BATF, CCND2, CCR8, TNFRSF18, and VDR, (Supplementary Data **4**)  Supplementary Data 4

Genes (24): DCTN3, CLEC2D, FAM53B, TNFRSF25, SAMD9, GLCCI1, TWIST1, GATAD2A, BIVM, GLRX, MYBL2, LETM2, ARPC1B, PRDM8, FCGRT, ARGFX, EMP1, NR1I4, PCTP, RYR3, WNK3, GEM, CXCL8, EPB41L4A
Column: 41467_2021_22975_MOESM7_ESM.xlsx-4_Genesets_used-Unnamed_202
Caption: the core eTreg cell genes, including BATF, CCND2, CCR8, TNFRSF18, and VDR, (Supplementary Data **4**)  Supplementary Data 4

Genes (26): MELK, NEU1, CLIC4, SLC25A5, PSMA7, CCL20, PDCD1LG2, PMAIP1, BORA, DNAJA2, SLC37A2, SKIL, ACP5, PRKAG1, MYCBP, SERPINB9, CXCR5, ZNF836, GBE1, RASSF5, ELF2, MGAT4A, FNDC3B, KATNAL2, TXLNA, IRAG2
Column: 41467_2021_22975_MOESM7_ESM.xlsx-4_Genesets_used-Unnamed_203
Caption: the core eTreg cell genes, including BATF, CCND2, CCR8, TNFRSF18, and VDR, (Supplementary Data **4**)  Supplementary Data 4

Genes (25): ZNF79, TMEM163, TSC22D2, OBSCN, TMED9, PDGFA, GBP6, UCP2, CTSL, TICRR, PTER, PRR13, KATNBL1, MYDGF, LMCD1, ART4, LMNB1, TIGIT, ILKAP, PROB1, BAG6, FKBP5, MAP2K3, ARFIP1, ZEB2
Column: 41467_2021_22975_MOESM7_ESM.xlsx-4_Genesets_used-Unnamed_204
Caption: the core eTreg cell genes, including BATF, CCND2, CCR8, TNFRSF18, and VDR, (Supplementary Data **4**)  Supplementary Data 4

Genes (25): TCP11L1, HACD1, CD14, GCA, FOSL2, SAMD9L, KCNJ3, BICDL1, ICAM2, RAB39B, LAMTOR5, HMGB2, WDR74, RAVER2, FUBP1, PEX3, TNIP3, MYO1F, MYL6B, UGP2, KLHDC4, TXK, RAB33B, PRR11, WDR13
Column: 41467_2021_22975_MOESM7_ESM.xlsx-4_Genesets_used-Unnamed_205
Caption: the core eTreg cell genes, including BATF, CCND2, CCR8, TNFRSF18, and VDR, (Supplementary Data **4**)  Supplementary Data 4

Genes (25): TMEM220, APPBP2, PCTP, GCLM, SMC4, RBX1, MZB1, CTSK, NSMF, AP2S1, PRRG4, COPS2, PRR33, PNPLA8, PDE7B, SMURF2, KCNJ4, LIPC, TPCN1, PARD6G, MCM8, NINJ1, PGM2, NCOA3, UQCRC1
Column: 41467_2021_22975_MOESM7_ESM.xlsx-4_Genesets_used-Unnamed_206
Caption: the core eTreg cell genes, including BATF, CCND2, CCR8, TNFRSF18, and VDR, (Supplementary Data **4**)  Supplementary Data 4

Genes (26): NANS, MYORG, ELF2, RBBP7, RAB11FIP1, CGA, CLNK, EFHD2, PSD3, KSR2, ADAM30, ICOS, TPP1, SNX27, SLC39A4, EGLN3, ST6GALNAC2, SLX4IP, GFPT1, PHKA1, GSTK1, TMA16, REL, PACS2, REXO1, WNT10A
Column: 41467_2021_22975_MOESM7_ESM.xlsx-4_Genesets_used-Unnamed_207
Caption: the core eTreg cell genes, including BATF, CCND2, CCR8, TNFRSF18, and VDR, (Supplementary Data **4**)  Supplementary Data 4

Genes (28): RBM38, NAPG, CCT7, REG4, BICD1, BEX3, PDCD1LG2, ALS2CL, PIGU, VAMP5, GPR34, EHD4, NSA2, MLLT3, ZBED2, PRRG4, GLUD1, MAFK, REEP4, IRAK2, ANXA4, PTGIR, HPRT1, STMN3, WDCP, SRGN, GABARAPL1, KIAA1217
Column: 41467_2021_22975_MOESM7_ESM.xlsx-4_Genesets_used-Unnamed_208
Caption: the core eTreg cell genes, including BATF, CCND2, CCR8, TNFRSF18, and VDR, (Supplementary Data **4**)  Supplementary Data 4

Genes (27): DMAC1, NCAPG, PIK3IP1, ZBTB32, TOX, GLUD2, HTATIP2, RSAD2, PRDX1, PLA2G4C, PTGS1, LRRN4, ZNF432, ATP1A1, BIRC5, PCNA, CNGA1, NHLH1, RAD54L2, HIP1R, APOBEC1, UNC119, RNF214, RXRA, SLC16A1, JCAD, STX11
Column: 41467_2021_22975_MOESM7_ESM.xlsx-4_Genesets_used-Unnamed_209
Caption: the core eTreg cell genes, including BATF, CCND2, CCR8, TNFRSF18, and VDR, (Supplementary Data **4**)  Supplementary Data 4

Genes (26): BTBD19, RAVER2, EGR4, C3AR1, IL16, ELOVL6, PHF19, ZCCHC12, OS9, GLUL, PPM1G, DYNLL1, RPL36AL, GNG8, CST3, AMN1, TNFRSF9, UCP3, CALM3, KIF13A, PEAR1, CEP112, IL1RN, POMP, PYHIN1, NENF
Column: 41467_2021_22975_MOESM7_ESM.xlsx-4_Genesets_used-Unnamed_210
Caption: the core eTreg cell genes, including BATF, CCND2, CCR8, TNFRSF18, and VDR, (Supplementary Data **4**)  Supplementary Data 4

Genes (26): KLHDC7A, DCN, RNASET2, CX3CR1, NDUFS4, GNAQ, TIMP2, BCL2L1, PRKD2, CD59, IFT172, CALR, RCAN2, ATP1B3, TMEM163, ANXA5, SERPINE2, RAB31, ZFAND5, SRSF4, PRDX3, SOCS2, ANLN, ADH1A, NKD2, FCRL1
Column: 41467_2021_22975_MOESM7_ESM.xlsx-4_Genesets_used-Unnamed_211
Caption: the core eTreg cell genes, including BATF, CCND2, CCR8, TNFRSF18, and VDR, (Supplementary Data **4**)  Supplementary Data 4

Genes (28): TRMT112, SLC41A2, PTPRJ, CASP8, KLRG1, FAM110A, ANXA2, HNRNPLL, HERPUD2, ZC2HC1A, SMPDL3A, GBP1, ZFP36L1, ZNF623, NUDT21, PELI2, MLH1, CD82, DTL, GNG10, MLKL, PGLYRP1, IFIT1, KLHL29, CAVIN3, RAB27A, MORC4, RAB37
Column: 41467_2021_22975_MOESM7_ESM.xlsx-4_Genesets_used-Unnamed_212
Caption: the core eTreg cell genes, including BATF, CCND2, CCR8, TNFRSF18, and VDR, (Supplementary Data **4**)  Supplementary Data 4

Genes (26): CYLD, NUDT5, EIF2B5, SYNRG, ANKRD13C, CX3CR1, MEF2A, NCEH1, USP36, RACGAP1, EZH2, GNG2, EVI2A, HSPA6, ACSL6, MRPS6, GSTM4, ZNRF1, PROB1, KRT9, RAB1A, KCNN4, AGO2, CD74, GPNMB, CAPG
Column: 41467_2021_22975_MOESM7_ESM.xlsx-4_Genesets_used-Unnamed_213
Caption: the core eTreg cell genes, including BATF, CCND2, CCR8, TNFRSF18, and VDR, (Supplementary Data **4**)  Supplementary Data 4

Genes (24): STK38, CIB2, RBM39, NUP98, HEY1, IMPDH1, HSPA1A, RAD51AP1, MPP1, P2RX7, POLR3E, IL18R1, KSR2, TNFSF10, LRRN3, PTGIR, PLD1, MAFG, GNL3, HOOK1, TSPAN5, SPAG7, CTTNBP2NL, CFAP141
Column: 41467_2021_22975_MOESM7_ESM.xlsx-4_Genesets_used-Unnamed_214
Caption: the core eTreg cell genes, including BATF, CCND2, CCR8, TNFRSF18, and VDR, (Supplementary Data **4**)  Supplementary Data 4

Genes (25): OAS3, NR1I3, MAP3K11, SPRY1, PPM1G, CEP120, SUOX, CCDC146, RASGRP4, PP2D1, PTP4A3, MTHFD2, HLA-DRB5, WDR83OS, RBMS1, MED9, OVCA2, ZNF488, SKIL, BCL6, CTTNBP2NL, RHOD, GNPNAT1, LEF1, ITGA3
Column: 41467_2021_22975_MOESM7_ESM.xlsx-4_Genesets_used-Unnamed_215
Caption: the core eTreg cell genes, including BATF, CCND2, CCR8, TNFRSF18, and VDR, (Supplementary Data **4**)  Supplementary Data 4

Genes (24): EMID1, VCAM1, IRF5, HAVCR2, CCR9, GNPTAB, CDK5, RGPD2, PLXNC1, PTPRJ, IRF3, S100A10, ACADVL, HSPBAP1, HSP90AB1, H3C3, OIP5, IL1RN, RNF125, HSF2, SGTB, ATF3, ZNHIT2, USE1
Column: 41467_2021_22975_MOESM7_ESM.xlsx-4_Genesets_used-Unnamed_216
Caption: the core eTreg cell genes, including BATF, CCND2, CCR8, TNFRSF18, and VDR, (Supplementary Data **4**)  Supplementary Data 4

Genes (22): MTMR8, TDRKH, PCSK5, NDUFC1, PTTG1, HMGB2, MAP2K3, RAB25, GPATCH4, ATOX1, PGM2, KLF4, OSM, NAAA, SEC61A2, ZNF616, TXNDC11, AP3S1, ATG7, NFIL3, ATXN1, RTKN2
Column: 41467_2021_22975_MOESM7_ESM.xlsx-4_Genesets_used-Unnamed_217
Caption: the core eTreg cell genes, including BATF, CCND2, CCR8, TNFRSF18, and VDR, (Supplementary Data **4**)  Supplementary Data 4

Genes (24): EFCAB13, TMEM154, CAVIN3, RTP4, CD7, GPR55, OSTC, RAB15, GCH1, NUDT5, NR3C2, NPM3, EMC3, NDUFB3, CNP, SDC4, ZSCAN2, IL1R1, SLC25A24, DAB2IP, TSPAN3, PLK1, GABARAP, CLTB
Column: 41467_2021_22975_MOESM7_ESM.xlsx-4_Genesets_used-Unnamed_218
Caption: the core eTreg cell genes, including BATF, CCND2, CCR8, TNFRSF18, and VDR, (Supplementary Data **4**)  Supplementary Data 4

Genes (24): NAA40, RYR1, RTKN2, SGO1, GPR63, PARPBP, CUX1, SLC31A2, RAP1B, MZB1, RAD51AP1, ITPRIP, SH2B3, SLFN12, NR4A1, S100A1, GALNT9, TRIM34, BCAR3, NOP53, TET2, OTUD5, PHLDA3, TNFRSF4
Column: 41467_2021_22975_MOESM7_ESM.xlsx-4_Genesets_used-Unnamed_219
Caption: the core eTreg cell genes, including BATF, CCND2, CCR8, TNFRSF18, and VDR, (Supplementary Data **4**)  Supplementary Data 4

Genes (20): PCMT1, S100A16, ALG10B, SERPINB9, RASAL1, PON2, SASS6, ANK3, TGFBR2, GCSAM, POGLUT2, SUPT20H, GPRC5B, CEACAM1, RAPH1, BCL11B, GNB4, IRF4, KPNA2, TUFT1
Column: 41467_2021_22975_MOESM7_ESM.xlsx-4_Genesets_used-Unnamed_220
Caption: the core eTreg cell genes, including BATF, CCND2, CCR8, TNFRSF18, and VDR, (Supplementary Data **4**)  Supplementary Data 4

Genes (23): ODC1, CD58, TCF7, SDCBP2, UFD1, HES1, CTSD, SNN, GPRIN3, SH3PXD2B, COMMD1, DNM2, SELP, PCNA, LAPTM4B, ANXA5, RBKS, NEU3, AMPD3, ACOT9, OLFML3, GSTA4, TUBB2A
Column: 41467_2021_22975_MOESM7_ESM.xlsx-4_Genesets_used-Unnamed_221
Caption: the core eTreg cell genes, including BATF, CCND2, CCR8, TNFRSF18, and VDR, (Supplementary Data **4**)  Supplementary Data 4

Genes (24): GGT7, ANKRD50, IKBKB, ODAPH, MARF1, B3GNT5, SBK1, SEMA3G, SNX17, STX7, PTPN7, PRNP, PCNA, VMP1, ADAM28, IER3, GPSM2, ALDOC, RCBTB1, IL6R, LINGO2, PLAC8, TYMP, STOM
Column: 41467_2021_22975_MOESM7_ESM.xlsx-4_Genesets_used-Unnamed_222
Caption: the core eTreg cell genes, including BATF, CCND2, CCR8, TNFRSF18, and VDR, (Supplementary Data **4**)  Supplementary Data 4

Genes (25): BIRC3, THAP12, CDK6, FNBP1L, TNFSF8, CCR8, PDCL3, ANKRD1, ACSL4, SFT2D1, ACP5, ST6GAL1, ENGASE, LMO4, CAMKK2, PTGR3, ZDHHC14, PDZD11, WWTR1, RDH10, MYO7A, SPATS2L, GRK3, CDH10, GRIK1
Column: 41467_2021_22975_MOESM7_ESM.xlsx-4_Genesets_used-Unnamed_223
Caption: the core eTreg cell genes, including BATF, CCND2, CCR8, TNFRSF18, and VDR, (Supplementary Data **4**)  Supplementary Data 4

Genes (25): PPFIBP1, LMOD1, REXO2, ERN1, HSPA1B, ANKS6, MALT1, PSMD7, OVGP1, PTPN22, FAM219B, PDZK1IP1, GSR, FAM107B, CLCA4, SGMS1, DYRK2, CTNNA1, ZNF346, DDOST, SLCO2B1, FNIP2, TP53I11, FEN1, PDE4A
Column: 41467_2021_22975_MOESM7_ESM.xlsx-4_Genesets_used-Unnamed_224
Caption: the core eTreg cell genes, including BATF, CCND2, CCR8, TNFRSF18, and VDR, (Supplementary Data **4**)  Supplementary Data 4

Genes (25): SYT11, SOCS3, CEP68, PDIA6, DKKL1, SH3RF2, CLCF1, RMI2, C7, MRPL51, GTPBP4, TUBB4B, TRIM69, ADNP, RPS6KA1, POU2F2, CYTH1, FLVCR2, KIF14, MBOAT1, CYBB, THBS1, TTC9, GSDME, MAN1A2
Column: 41467_2021_22975_MOESM7_ESM.xlsx-4_Genesets_used-Unnamed_225
Caption: the core eTreg cell genes, including BATF, CCND2, CCR8, TNFRSF18, and VDR, (Supplementary Data **4**)  Supplementary Data 4

Genes (23): RNF145, ZNF382, MACROH2A1, VAMP8, RASGRP1, SHCBP1, TAFA3, DNAJB4, RILPL2, NIN, DUSP2, COTL1, FGGY, CH25H, FOSL1, CATSPERD, FCRL3, TRAPPC3, SULT1B1, TIGD1, AGR2, GINS2, PDK3
Column: 41467_2021_22975_MOESM7_ESM.xlsx-4_Genesets_used-Unnamed_226
Caption: the core eTreg cell genes, including BATF, CCND2, CCR8, TNFRSF18, and VDR, (Supplementary Data **4**)  Supplementary Data 4

Genes (22): CSF1, SHMT2, RUNX2, RNF207, NABP1, CCNE2, ATP5F1B, NOP53, LTF, SPHK1, AHR, SLC4A11, DUSP5, CD59, HLA-DPA1, SEC11C, KBTBD8, CDC23, PFN1, PTPN6, HAPLN3, FLT3LG
Column: 41467_2021_22975_MOESM7_ESM.xlsx-4_Genesets_used-Unnamed_227
Caption: the core eTreg cell genes, including BATF, CCND2, CCR8, TNFRSF18, and VDR, (Supplementary Data **4**)  Supplementary Data 4

Genes (26): CTNNB1, DOK2, SHTN1, RBFA, RANBP6, RRAGB, HBEGF, GGACT, FOXN2, ST6GALNAC3, KIF3A, PARP14, IL16, YWHAH, ENTHD1, PLS3, CEP43, MCOLN1, LTA4H, NINJ1, ZC4H2, ARPC5, SPINK4, VSIG10, STAT4, PGGT1B
Column: 41467_2021_22975_MOESM7_ESM.xlsx-4_Genesets_used-Unnamed_228
Caption: the core eTreg cell genes, including BATF, CCND2, CCR8, TNFRSF18, and VDR, (Supplementary Data **4**)  Supplementary Data 4

Genes (24): MAPK11, ZNF256, FAM135A, TTC7A, PDE4B, DSP, GLRX, MAP3K3, MAPRE2, ENO1, SUMO1, METRNL, RYBP, SYTL2, TMEM64, HSPBP1, HCCS, RELT, NAB1, ZNF43, CERS4, HSPB1, PHGDH, SIM1
Column: 41467_2021_22975_MOESM7_ESM.xlsx-4_Genesets_used-Unnamed_229
Caption: the core eTreg cell genes, including BATF, CCND2, CCR8, TNFRSF18, and VDR, (Supplementary Data **4**)  Supplementary Data 4

Genes (24): HDAC9, PLAU, PPARD, SEC14L6, PTPRJ, GGH, PRNP, HIC1, GSTA4, DNAJC15, PRDX2, SLC30A6, ZNF700, ORC1, LETM2, PRDM5, ENDOV, REEP5, CCDC167, SIRPG, UCK2, DNAJB9, SEMA7A, SMIM14
Column: 41467_2021_22975_MOESM7_ESM.xlsx-4_Genesets_used-Unnamed_230
Caption: the core eTreg cell genes, including BATF, CCND2, CCR8, TNFRSF18, and VDR, (Supplementary Data **4**)  Supplementary Data 4

Genes (22): AKIRIN2, LIMA1, QTMAN, NRROS, HEATR6, NPTN, PAWR, FAM53B, SARNP, WDR89, ACTR3C, PLGRKT, ATP10D, RASGEF1B, RMND1, ADO, GUCA2A, DHCR24, SEC24A, SLC22A15, HOXB2, SKA1
Column: 41467_2021_22975_MOESM7_ESM.xlsx-4_Genesets_used-Unnamed_231
Caption: the core eTreg cell genes, including BATF, CCND2, CCR8, TNFRSF18, and VDR, (Supplementary Data **4**)  Supplementary Data 4

Genes (24): CAVIN1, SERINC3, E2F8, ELAC1, PRPS1, HHAT, NFE2L2, PRKCA, HK1, RPS27L, IL21, MGAT2, BRD8, EMP1, ECE1, IRF5, SECTM1, MAP1LC3A, AURKAIP1, EEF1AKMT2, GNA14, SLC12A6, ZNF324, PLK4
Column: 41467_2021_22975_MOESM7_ESM.xlsx-4_Genesets_used-Unnamed_232
Caption: the core eTreg cell genes, including BATF, CCND2, CCR8, TNFRSF18, and VDR, (Supplementary Data **4**)  Supplementary Data 4

Genes (23): AKIP1, FKBP11, SLC35E2B, MRGPRE, PMCH, FIRRM, GNG8, TIMELESS, PISD, NR2C2, ATG14, HADHA, EGR2, SEPTIN3, SLC16A10, PDIA3, HK2, TSPAN9, TET3, TMEM39A, PIP5K1C, PTAFR, G3BP2
Column: 41467_2021_22975_MOESM7_ESM.xlsx-4_Genesets_used-Unnamed_233
Caption: the core eTreg cell genes, including BATF, CCND2, CCR8, TNFRSF18, and VDR, (Supplementary Data **4**)  Supplementary Data 4

Genes (22): CLIC4, PMVK, PARK7, ETNK1, SIGIRR, SGPP2, POC1A, HLA-DQA1, CD79B, CDKL2, SEC14L1, SKI, CCZ1, HOMEZ, HNRNPM, SLC1A4, CDK11B, ACOT7, RWDD1, DOK2, MAF, SEMA4C
Column: 41467_2021_22975_MOESM7_ESM.xlsx-4_Genesets_used-Unnamed_234
Caption: the core eTreg cell genes, including BATF, CCND2, CCR8, TNFRSF18, and VDR, (Supplementary Data **4**)  Supplementary Data 4

Genes (21): SPTAN1, GFUS, GABARAPL1, DSTN, TBC1D8, SAMD9L, PAN3, RABL3, EGR3, POC1B, SH3RF2, ACAP3, HLA-DRA, FBLN7, GATD1, POU5F1B, P4HA1, NUS1, MCM6, HIBCH, SLC2A8
Column: 41467_2021_22975_MOESM7_ESM.xlsx-4_Genesets_used-Unnamed_235
Caption: the core eTreg cell genes, including BATF, CCND2, CCR8, TNFRSF18, and VDR, (Supplementary Data **4**)  Supplementary Data 4

Genes (22): ZC2HC1A, RAP2B, RWDD3, SLC36A1, PPP1R15B, OXTR, IL18R1, TSPAN1, HSPA1A, PHLDA1, DEPDC1B, CDC14B, HMBS, SIRPG, SVBP, SLC35C1, ASPH, CEP55, PGM2, TANC2, APPL2, COX5B
Column: 41467_2021_22975_MOESM7_ESM.xlsx-4_Genesets_used-Unnamed_236
Caption: the core eTreg cell genes, including BATF, CCND2, CCR8, TNFRSF18, and VDR, (Supplementary Data **4**)  Supplementary Data 4

Genes (23): ZC3H12D, VNN2, LRBA, TLCD5, CYCS, UFSP2, SCP2, ARHGEF18, SARAF, ST6GALNAC6, RFX5, PRC1, NCAPG2, FAM222A, SLC16A1, JPT1, DHRS3, SESN2, NIBAN1, LRRC8A, APOL3, SLC43A1, UBE2J2
Column: 41467_2021_22975_MOESM7_ESM.xlsx-4_Genesets_used-Unnamed_237
Caption: the core eTreg cell genes, including BATF, CCND2, CCR8, TNFRSF18, and VDR, (Supplementary Data **4**)  Supplementary Data 4

Genes (20): TXN2, PSD3, PDIK1L, DCPS, BCL2L1, VPS37B, C12orf75, TNFSF14, AKT1, DUSP11, SLC46A3, PRDX1, AKTIP, AURKB, HNRNPAB, ASH2L, CDKN2C, PMS2, SLC25A12, ZNF322
Column: 41467_2021_22975_MOESM7_ESM.xlsx-4_Genesets_used-Unnamed_238
Caption: the core eTreg cell genes, including BATF, CCND2, CCR8, TNFRSF18, and VDR, (Supplementary Data **4**)  Supplementary Data 4

Genes (22): LMTK1, PLTP, HNRNPF, ELK4, PDP1, SLC9A7, ATP6V1B2, FRMD6, DPYSL2, CD99, DCTD, SLC35E3, BDH1, USP2, SOSTDC1, PSMA1, GPD2, PDCD5, ZHX3, PTGER4, CMPK1, HLA-DQB1
Column: 41467_2021_22975_MOESM7_ESM.xlsx-4_Genesets_used-Unnamed_239
Caption: the core eTreg cell genes, including BATF, CCND2, CCR8, TNFRSF18, and VDR, (Supplementary Data **4**)  Supplementary Data 4

Genes (22): RORA, UCHL3, TMEM154, RRP9, PSMA4, JDP2, APBB1, IL18RAP, RPS6KA1, PLVAP, SLFN14, ZNF248, AGPAT2, ARHGAP11A, TIMELESS, FANCL, HNRNPR, SLC35F2, CENPN, CCR8, TSPAN3, CHST15
Column: 41467_2021_22975_MOESM7_ESM.xlsx-4_Genesets_used-Unnamed_240
Caption: the core eTreg cell genes, including BATF, CCND2, CCR8, TNFRSF18, and VDR, (Supplementary Data **4**)  Supplementary Data 4

Genes (23): CFP, ELOA, MAML2, SLC41A1, METTL8, FES, ZNRF2, FARP1, PDRG1, CAMK1D, FANK1, SLC16A1, CHURC1, ITM2A, PSMD2, S100A10, SLC1A4, PSMD14, SMC6, HPGD, SPARC, SLC27A2, THAP6
Column: 41467_2021_22975_MOESM7_ESM.xlsx-4_Genesets_used-Unnamed_241
Caption: the core eTreg cell genes, including BATF, CCND2, CCR8, TNFRSF18, and VDR, (Supplementary Data **4**)  Supplementary Data 4

Genes (20): GALM, MOB3A, SLX9, RPS2, UNC119, CCDC66, SMAD1, HOXB4, PSME1, SREBF2, URB2, HSH2D, FURIN, ANKRD10, SLC29A1, SMTN, HSP90AA1, SPSB2, EDARADD, PTCD2
Column: 41467_2021_22975_MOESM7_ESM.xlsx-4_Genesets_used-Unnamed_242
Caption: the core eTreg cell genes, including BATF, CCND2, CCR8, TNFRSF18, and VDR, (Supplementary Data **4**)  Supplementary Data 4

Genes (21): GPA33, SLC7A6, SOX4, PIK3R5, YIPF6, CTSA, MAPRE1, SNAP47, CCDC87, NAGK, RBL2, ITGAX, RACGAP1, TMEM64, PSAP, CKLF, MCM2, CDK15, PSME2, SEMA3E, PWWP2B
Column: 41467_2021_22975_MOESM7_ESM.xlsx-4_Genesets_used-Unnamed_243
Caption: the core eTreg cell genes, including BATF, CCND2, CCR8, TNFRSF18, and VDR, (Supplementary Data **4**)  Supplementary Data 4

Genes (22): PCBP3, ZNF548, HACD3, VMP1, HSP90AB1, SPATS2L, NOP53, ZNF101, ZFHX3, PDGFA, SOCS2, SPC25, C3orf62, IRF2, NUDT7, PSMG1, MGLL, PSMB4, CCS, FAM185A, DIAPH2, PLOD2
Column: 41467_2021_22975_MOESM7_ESM.xlsx-4_Genesets_used-Unnamed_244
Caption: the core eTreg cell genes, including BATF, CCND2, CCR8, TNFRSF18, and VDR, (Supplementary Data **4**)  Supplementary Data 4

Genes (24): TLR7, UCP2, HSPA13, ARV1, CLSPN, GJB2, KHDRBS1, SOX4, SOCS3, PTPN2, BCAT1, LYPLA1, MDC1, UBL4A, EXT1, RASL11A, CD38, SEPTIN12, GOT2, DDIT3, SPC24, SLC25A37, IRF8, LY75
Column: 41467_2021_22975_MOESM7_ESM.xlsx-4_Genesets_used-Unnamed_245
Caption: the core eTreg cell genes, including BATF, CCND2, CCR8, TNFRSF18, and VDR, (Supplementary Data **4**)  Supplementary Data 4

Genes (23): SPON2, HSPA1A, TRIP13, RFTN1, SHMT2, SFT2D1, SLC12A6, PTTG1, ARMCX2, VCP, SPATA24, ATP2A2, GMNN, NRP1, CD93, ZNF254, TBC1D19, APOBEC2, TAF4B, FAS, POLG, ISOC1, CDK14
Column: 41467_2021_22975_MOESM7_ESM.xlsx-4_Genesets_used-Unnamed_246
Caption: the core eTreg cell genes, including BATF, CCND2, CCR8, TNFRSF18, and VDR, (Supplementary Data **4**)  Supplementary Data 4

Genes (22): MASTL, HSPA1B, RASA3, ITK, PXDC1, CHD7, SPATC1, KIT, ADARB2, NOP10, CYB5D1, GPR15, NDUFC2-KCTD14, TNIP1, GLIPR2, MAPRE2, TCEAL9, RBM47, ZFP62, EIF4A3, KCNA3, SRGAP3
Column: 41467_2021_22975_MOESM7_ESM.xlsx-4_Genesets_used-Unnamed_247
Caption: the core eTreg cell genes, including BATF, CCND2, CCR8, TNFRSF18, and VDR, (Supplementary Data **4**)  Supplementary Data 4

Genes (21): RTN4RL1, HS1BP3, SPATS2L, ARRDC5, SEMA3G, MALT1, MYO1G, SECTM1, SKA2, GLUL, LTA, STAP1, RAB34, CEP57L1, TPI1, CYB561, MTAP, FAS, MYO5A, HSPA1L, ST8SIA4
Column: 41467_2021_22975_MOESM7_ESM.xlsx-4_Genesets_used-Unnamed_248
Caption: the core eTreg cell genes, including BATF, CCND2, CCR8, TNFRSF18, and VDR, (Supplementary Data **4**)  Supplementary Data 4

Genes (21): NTN4, RAB31, CXCL3, RACGAP1, DIDO1, SYT11, KLHL3, PRNP, CEACAM1, HSPA8, CEP57L1, CPSF6, VIM, IGFBP4, XIRP1, SSH1, CLIC1, ST8SIA6, SIMC1, TTC13, RASGEF1B
Column: 41467_2021_22975_MOESM7_ESM.xlsx-4_Genesets_used-Unnamed_249
Caption: the core eTreg cell genes, including BATF, CCND2, CCR8, TNFRSF18, and VDR, (Supplementary Data **4**)  Supplementary Data 4

Genes (23): ASPM, MMS22L, LOXL1, EXOC6, HSPA9, RAD51AP1, PTPN13, SIK1, LIN54, CASP10, USP36, IQGAP3, ST6GALNAC3, ISOC1, STAC, LRIG3, NFATC1, PSMA5, ZNRF1, CGA, SSTR3, PCK2, MAGEE1
Column: 41467_2021_22975_MOESM7_ESM.xlsx-4_Genesets_used-Unnamed_250
Caption: the core eTreg cell genes, including BATF, CCND2, CCR8, TNFRSF18, and VDR, (Supplementary Data **4**)  Supplementary Data 4

Genes (24): COQ5, RAD51C, LPXN, ANXA2, STAC, DEK, STT3B, TMEM140, NDUFA7, HSPD1, PKD2, CXCR3, LRRC31, PLAC8, ZNF383, HLA-DQB1, SULT1B1, GTF2A2, PPARA, SLC8B1, STAM, ATP1B1, SLC25A1, SH2D1A
Column: 41467_2021_22975_MOESM7_ESM.xlsx-4_Genesets_used-Unnamed_251
Caption: the core eTreg cell genes, including BATF, CCND2, CCR8, TNFRSF18, and VDR, (Supplementary Data **4**)  Supplementary Data 4

Genes (23): RASAL1, LRRC8A, EMID1, PRF1, CLDN14, AKIRIN2, SPIN3, LOXL4, PPP2CA, XCL1, CLDN12, SAMSN1, MTO1, STARD7, KLHL8, FABP5, PPP1R2, STRIP2, PDE4B, DHFR, RAMP1, ZNF836, HSPH1
Column: 41467_2021_22975_MOESM7_ESM.xlsx-4_Genesets_used-Unnamed_252
Caption: the core eTreg cell genes, including BATF, CCND2, CCR8, TNFRSF18, and VDR, (Supplementary Data **4**)  Supplementary Data 4

Paper: PMC8113485 (part 18 of 23)
